Paper: PMC7485528
Source: Rummagene, which extracts columns of genes from supplementary tables. Genes are given as human symbols even where the study used another organism, and not in the table's order.

Column: tlsr-31-1-107.nxml--Gene
Genes (12): MT-ATP8, MT-CO3, MT-ND1, MT-CO2, MT-ND6, MT-ND4L, MT-ND5, MT-ND4, MT-ATP6, MT-ND2, MT-CO1, MT-ND3
